Paper: PMC9782440
Source: Rummagene, which extracts columns of genes from supplementary tables. Genes are given as human symbols even where the study used another organism, and not in the table's order.

Column: fonc-12-1005152.pdf-3-Genesymbol
Genes (23): LGALSL, SIRAL1, PPP2CA, MBNL2, ECH1, FBXO22, ARF5, TSEN15, PDXP, BICD2, SUCLG2, PYM1, OXR1, LAMTOR5, ZC3H4, RRBP1, EIPR1, MCM5, PPP6R1, POLR2F, MYG1, CALML3, TBC1D5
